Source: Rummagene, which extracts columns of genes from supplementary tables. Genes are given as human symbols even where the study used another organism, and not in the table's order.

Genes (412): FDX2, PPRC1, ATP7B, ANKRD16, HS3ST4, SULT2B1, DBP, FAM86B1, GABARAPL1, XYLT2, LBHD2, BRCC3, USP12, PRPS2, PABPC1L2A, KCTD17, SPRED3, CACNG3, IL17RA, FAM222B, RASGRF1, SHD, DMXL2, CNTNAP3, ZNF875, ZNF134, KCNK15, ELAC2, GRIN2D, TRAPPC6B, GNB5, PLEKHD1, FXYD2, TMEM191C, BMP2, PNPO, EARS2, CHRDL2, ADAD2, BLTP3B, B3GAT1, HSD11B2, ABHD11, TRPC5, RTN3, RPP25, NR2E3, MADCAM1, GABRB3, GABRA5, ASPG, CACNG4, ASPDH, KRT81, GSK3A, TTLL12, CHRNA3, SDCBP, MLST8, RAB14, ZFP37, SH2D3C, EBF3, COL2A1, ZNF219, UBFD1, NFE2L1, LRRC56, RFPL2, DHDH, PRIM1, UTP23, NRG1, CACNA1C, MRTFB, HEXIM2, TOP1, TPM1, LRRC28, LRRC55, NAPG, INHBE, CPNE6, KCNK4, PRC1, NPAS4, SFRP5, CPT1C, RAB37, CACNA1H, ZNF814, FBXW5, UNC119B, ASS1, HYLS1, SHF, MAP2K4, DYM, NCBP1, CTXN2, KCTD2, ACTN1, ARHGEF25, CLDN6, NEURL1, ATP6V0A1, DIPK1B, DDRGK1, ARMC6, NAPA, CFAP410, TMEM143, SNCG, NRIP3, COMMD3, ZNF706, NTRK3, MINAR1, SMPD3, CARNMT1, MOCS3, SLC25A42, SLC7A6, ABHD8, USP11, LRFN1, PANX1, KCNMA1, CABLES2, NF1, GLS2, SAFB, GRIN2B, DHX40, MGAT5B, ASXL3, GFRA2, HAPSTR1, MYO15A, GALK2, OSBPL8, SLC39A14, CBLN4, AARD, RTL5, PIK3R2, FAIM2, EPOP, TCEA2, HLCS, CHGB, CMAS, PITPNM1, LENG9, SLC25A32, QTGAL, TSHZ3, TNPO2, GPRASP3, KIAA1549, FXYD6, NDUFA9, RNMT, HLF, AP4S1, OLFM4, BECN1, SYT15B, CDADC1, ALG8, LTK, POLR2J2, PPHLN1, ZNF519, BCL11B, CALM1, TMEM223, ENTPD4, RASA4B, PARP6, GNPNAT1, P2RX6, PARG, NRGN, MAGED4B, MOAP1, SYT7, SLC2A6, LPL, IGFBP6, DNAJB5, DDX25, EIF2S3, ELK3, CACUL1, ORC6, SMARCA4, ZNF830, CYB561, ZSCAN1, KLHL26, HDAC5, CDKL1, ZNF106, ESYT2, GABBR2, TUB, FOXJ2, NAPB, VPS37A, SPTLC1, BRAF, ANKLE2, CACNA1G, POLR2C, NUDCD1, SHANK1, SLC25A17, BCL7A, BMP4, KAT7, PLPP7, CYSRT1, PNMA8C, ZG16B, SMARCD1, CLPTM1, CAPN5, SIAH3, GRM8, SESN3, HDHD2, GPR12, PIWIL2, GFRA1, CHP2, INHBA, ESRP2, PPFIA3, NUDT10, WDR25, CDKL5, ASTN2, DACT3, FAM209B, DDN, CAMSAP1, MEGF8, CBX7, LRRC57, CAMK2G, TUNAR, PFKP, MARK4, LINGO3, DOK6, FAM110B, VAMP1, TMEM179, TIMM10B, VPS26B, MADD, CDON, INVS, CAMKK2, TRHDE, ZNF233, NLGN2, EDC4, SLC45A4, YEATS4, ATG13, RNF41, KIRREL3, CBLN1, NETO1, DCC, LRFN5, ECD, AP2B1, EIF3C, EIF4G2, SPNS2, HS6ST3, TMEM35A, SOHLH1, RNF20, PRSS55, C17orf107, CDK16, APPBP2, GGN, RRP1B, NUDT21, PGAP3, JPT1, KLHL13, PLD6, MYO5B, RAB22A, PIP4P1, HTR2C, CABYR, TMEM74, AMER1, SUSD1, CELF4, PPME1, SPATS2, PACSIN2, SOHLH2, ACTR1A, PPP1R13B, EFL1, SUGP2, USP25, RNF215, C1QL3, VAC14, RFC5, KCNA4, CRTC1, LGMN, UBAP1, SYT5, GART, FBXW9, NACC1, CNNM1, RSL1D1, CIBAR1, SBF1, PKNOX1, STX1B, SLC38A6, RBP4, PNMA1, TESC, AP2A2, HPX, NRBF2, DPAGT1, FBXO10, LTBP2, NSF, NPIPB12, FGD1, ITFG1, IL34, ZBTB25, KDM7A, EPN1, RUNDC1, BCR, NEFH, KLHL34, RDH13, MAGEL2, OPRK1, TRIM66, RITA1, ZNF540, ZNF169, DNASE1L1, TMEM250, NIPSNAP1, MPND, RILP, DTX1, PDGFD, KICS2, GPR137C, CERK, EIF2S1, VRK1, ADRA2A, ARHGAP36, MPPED2, TIGD3, LRRK2, LIPG, CCNY, PRKAR2B, STK24, SMARCA1, ATP6V1C1, MAP3K10, TOP6BL, ARPP19, SPINT2, AMBRA1, ADNP, KRT18, COX11, ATRX, PNPLA3, TIMM22, UBASH3B, PTER, POLR2E, RRAGA, GBA2, SBNO1, TULP2, ZSWIM9, PHF24, ARHGAP20, PABIR1, PRDM15, IMPDH1, ZNF878, SAMD14
Column: elife-70779-fig8-data2.xlsx-Raw_enrichment_results-Unnamed_48
Caption: of the adjusted p-value of each term. See also Figure 8—source data 1 and **Figure 8—source data 2**  Enrichment results of the genes in the consensus module (colored ‘turquoise’)

Genes (406): P4HA3, U2AF1, HDIP1, PKMYT1, INIP, TOMM40, SLC5A3, PHLPP2, ACY3, GEMIN7, ALOX15, ARID3C, IFFO1, ARSG, ZNF551, RACGAP1, BOLA2, TM9SF2, FAM86B2, IARS1, CELF1, RASGRF1, ARMC6, PUS7L, NF2, DTWD1, PGS1, WSB2, APBA1, MAZ, CATSPERG, PGP, CBARP, NOL4, PTGR3, PPP6R1, ATF7IP2, MTMR9, AREL1, KCNA5, ADAMTSL2, RPGRIP1L, HCN2, FADS6, ACTR6, MAP3K14, RIMS2, MBD1, KCNC3, NMRK1, SEC14L4, FLOT2, COASY, EPS8L1, DNAAF9, MAPK6, COX11, SUCLA2, ZKSCAN2, C7orf25, PDP1, APP, RPUSD4, JPT1, ARK2C, TSPYL2, BMP4, UTP23, ZNF503, UBE2L3, ZNF267, SLC12A1, TPSB2, ESRP2, EIF3A, PAK1, RIMS4, LNX2, ACSL4, PJA1, HACD1, GSPT1, SND1, DKC1, ADGRB1, PKNOX2, TBC1D22A, SHANK3, NBR1, HROB, PLA2G15, TLK2, NKRF, PELI3, CDH3, SLC25A15, TAF4B, TNPO2, SAMM50, EIF5, NLRP2, BCL11B, CITED1, MUC6, SYN1, FBXO21, GALNT16, MARS1, FBH1, TUBB4B, ACE, ERCC2, LYSMD4, UBXN2B, VAPB, MLLT3, SYNDIG1, GSG1L, SCAF1, BEGAIN, CTR9, DHPS, FAM90A1, RILP, EPN3, CATSPERZ, LRRC37B, MYO5A, ZNF286A, BORCS5, SLC39A14, BCAS3, OCRL, GABRB3, LRRC57, KRT8, MTMR7, CCIN, GOT1, SGSM2, SESN3, LPIN2, SLC17A7, DNAJB5, PCDH20, TLNRD1, GABRG3, TOM1, PNMA8B, NUDCD1, ZNF219, LIN7B, ZNF541, HOMER3, SLC8A3, SYNDIG1L, TUBA1B, FBXL20, SPRED3, ZFTA, RASL11A, SLC37A3, AKAP5, SPPL3, NAB2, TOMM5, FKBP4, SLC2A11, ZNF248, RAB22A, DDA1, MGAT3, CAMTA2, UTP14C, ATOH7, NEFM, USP47, CDK17, CCDC184, VTI1A, ARL2BP, ZNF329, DAGLA, SCN2B, CIC, SEC16A, ZNG1F, ST13, SLC35G1, TDRP, PARP6, JHY, TDRD9, MTHFD1, SLC25A32, SFXN2, ZFY, NRIP3, LIMK1, CELF6, ATP6V1H, RYR1, MPHOSPH8, ASAH2, ATP6V0D1, CDKN3, FARSA, ATG13, UBE2Z, NARS2, MAGED2, ZNF540, AZIN1, WDR74, NSMAF, UBFD1, NPM2, NPIPA2, VCP, RAB2B, NFE2L1, CALB2, RAI1, APLP2, NAP1L2, THYN1, TRIM32, GRIN3A, ASB8, SLC37A1, TMEFF1, ARHGAP44, LMNTD2, CACNA1G, TMEM191C, CKAP5, ZFP28, TRMT6, RAE1, HPRT1, PTF1A, HRK, MPPED1, LONP1, LETMD1, CRTC1, TRPM2, ATL1, LHB, CYP46A1, MINAR1, MBD2, NECAP1, NUDT11, NR4A3, FAM185A, SLK, CABIN1, SV2B, ZSCAN1, GNAL, ERCC6L2, SPRYD3, CCAR2, TIMM50, SPRYD4, POMT1, RIC3, MPP2, EIF2S3B, TTC7B, HAUS2, DDX54, TRIM3, DDX55, CBLN2, DNAJC9, XRRA1, CA10, TMEM229B, EVL, PHKB, ESCO1, DCAF11, IQSEC3, KCNJ14, CORO2A, INSM2, BICDL2, PRDM12, KCNG1, SLC35G6, AS3MT, SYT1, DAB2IP, PDXK, DHRS11, PPP1R9B, KCNMB4, KLHL13, TCERG1L, CNTN1, B3GNT4, SLC25A45, LANCL3, MAPK8, EXT1, CPEB1, GOLGA7B, GGA3, ARL14EP, MYG1, ZNF610, MEAK7, ZC3HAV1L, NOG, PSMD3, COG5, ITGA3, PGK1, DOK4, SPMIP5, TMEM178B, PTGES3, MSANTD4, PTCHD1, RORA, SSTR3, OXGR1, STEEP1, KLK7, SCAMP5, CLTC, KCNC2, DUSP26, LCN15, CNFN, XPOT, HLF, SIK2, RAD21, PRKCB, HIPK4, VPS39, PDHA1, ZNF215, POLR3A, SLC25A42, TMEM25, GID8, FBXO33, SYNGR4, MDGA2, KLLN, PRPF40B, NOLC1, ALKBH5, TMPRSS9, KPNA3, UBXN6, DPF1, ATP6V1B2, CDON, SYT12, STRN4, BORCS8, ZFP90, PALM3, RNF34, RAB3D, MAN1B1, DNAJC24, PITRM1, LIG3, CHGA, DUT, MYO5B, RERG, ST6GALNAC6, ANKRD27, RPRML, OPRL1, DBP, PLCB1, ST8SIA1, C1QL3, SRSF6, UPK3BL1, DET1, CNTN5, C2CD2L, UBR7, HERC1, KCNT1, TMEM121B, PDE4A, CEP170B, CABP7, TRAPPC2, METTL2B, TMEM250, BSPRY, RTN4RL2, SUGP2, DRP2, PRICKLE1
Column: elife-70779-fig8-data2.xlsx-Raw_enrichment_results-Unnamed_49
Caption: of the adjusted p-value of each term. See also Figure 8—source data 1 and **Figure 8—source data 2**  Enrichment results of the genes in the consensus module (colored ‘turquoise’)

Genes (410): NXPH4, CENPP, ADSL, NAPEPLD, ELOVL3, SUGP2, CABP7, CA8, CDKN3, RNF6, ASB7, C19orf73, POLR2J2, KCNJ14, WNT5B, OTOGL, ZNF749, HDAC5, APBA2, PPP3CB, ZFY, RABL6, PAFAH1B3, PLEKHD1, PLEKHA5, PABPC1L2A, RAD51D, ZBTB25, PABIR2, GGN, STT3A, CALM3, ZNF544, CHRDL2, TIMM8A, UBE2Z, MLLT1, RTN2, MARK4, RAB2B, MZT1, CACUL1, RPS6KA3, ACAD8, ENTPD6, CSMD3, NEIL2, MKRN1, DCLRE1A, HAPLN4, FEN1, DHRS13, CDADC1, PUS7L, EIF4H, ZDHHC24, ZFP3, TOX4, GALR1, PPP2R2D, NEFL, ZMYM3, AP1S2, LTBP2, UBE2I, RYR1, MRPL32, OSBPL8, ATP9A, RNF215, FIBCD1, ACR, GGA3, CCDC92, SRPRA, TLL2, GLTPD2, EPB41L3, ARG2, NIPSNAP3B, YPEL1, USP10, TBC1D30, LENG9, SGSM1, CALR, NAT2, RITA1, BCAP29, SELENOV, SYT5, OSTF1, GNE, SULT1A4, FBXO34, RPUSD4, FTO, XYLT2, LRP12, CHP2, GRK5, SCAF1, RPA1, RHNO1, ASB16, KLHL35, STAM, MNT, ELAVL3, ZNF821, ZFTA, PRKACA, GABPB1, INA, MPP2, GID4, GUCY1A2, CBX5, IPO4, SLC7A6, ASAH2B, CKAP2, CATSPERG, YJEFN3, SEC16A, CREBL2, KBTBD4, ZSCAN18, GAL, MEX3B, SUMO3, FGF17, CYB561, MESP2, HLF, OSBP2, CHUK, COPS2, ZW10, CKAP5, SEPTIN6, MSL1, NPEPPS, FBXW8, SBK1, RAD21, ALDH1A2, MBD1, NOMO1, STX17, PCDH19, WARS1, TIPE1, CABYR, CA11, TDRD12, RNPS1, USP51, AHNAK2, TRPC6, RIMS2, PTRH2, ZSWIM9, ESRRB, RALGAPA1, PIP5KL1, NSMF, GRK2, SLC7A1, YWHAB, GABBR2, CCDC184, FLT3, AQP11, SHISA9, CSRNP2, SPTB, LRRC4, WDR4, DNAJC24, ZNF25, DENR, GRB2, HINFP, MPZL3, GLS2, FAM174B, PIF1, KLHL9, MTRF1, SPTBN4, ZNF263, HAUS2, ZNF671, ANKRD13D, PLCB4, IGFBP6, PHOSPHO1, CHAF1B, PRIM1, CYP46A1, RAPGEF1, VPS35, GSTO2, ATRN, TTC19, LMO1, TOLLIP, DKK3, RBM11, MAPT, ERICH1, LSM14B, POU6F1, RIMS4, BRINP1, UNC5D, TPM1, TMEM191B, FRMPD1, B4GALNT1, VAPB, N4BP1, PMEPA1, PCCA, PPHLN1, NETO2, CAMSAP1, EML1, CYTH2, MAP1S, C2CD5, TTC9, PNPLA5, MAGED2, HS3ST4, MLX, TSPAN7, SPINDOC, SCYL1, SLC27A2, RHOT1, CAMKK2, ERCC6, SPINT2, MOAP1, ZNF106, MAMDC2, TMX4, CES5A, SLC25A16, HOMER3, ADAMTS5, GTPBP3, FAM163B, ANKS1B, ARFIP2, CHRNA4, PRPH, SULT4A1, TMEM62, PLPPR1, XKR4, LRFN5, PDK2, TMEM117, BSPRY, RTL8C, CX3CL1, NEDD4L, CLPTM1, HACD1, GRIN1, ESRRA, ANKRD42, KIF12, ZKSCAN2, DNAAF2, FKRP, AS3MT, DIPK1B, MBNL2, KCNMA1, ACP2, RPS6KA5, CA10, SSTR2, RASD2, SAMD12, TIMP2, TCP11L1, FBXO22, KIF5A, L3MBTL2, NOS1, PRMT1, GPR158, CCAR2, POLR2A, GARIN5A, B9D1, ASPG, MAST1, ARC, SKA1, KDM2B, CELF6, PPM1F, BCL2L10, ARIH1, KLK10, PORCN, TRMT61A, STAMBPL1, AKR1E2, HOMER2, BIN3, SLC25A42, ZFP64, BRSK1, ACACA, ZNF367, CDKN2D, CHIC1, EFNA2, RASSF7, ARNT2, TAFA5, BAG5, NDUFAF6, FBXW9, ST8SIA5, M6PR, ELFN2, TMED3, CCDC47, TAOK3, RAPGEFL1, ASIC1, PARPBP, GCH1, LHX6, CACNA1G, TRPC5, LZTS1, KATNB1, PCDH8, CELF2, PTMS, BTBD18, KCTD1, CLEC2L, AGK, DGKE, HSPA8, EIF4G2, ZNF630, NETO1, AARD, NIN, CLDN6, ARHGAP36, EIF5AL1, TLK2, RACGAP1, SDCBP, DDX6, KCTD2, ADAMTS8, DIRAS1, GABRA5, GARIN1B, VCP, UNC13B, BIRC2, HS3ST3B1, FGF22, PRRT2, LIN7B, EIF2S3, PTPRR, UNC79, TAF4B, INO80C, NOG, SEH1L, ECSIT, SEMA6B, WDR44, PARVB, MAGED4B, PHF24, CAPN12, GOT1, DLK1, TUB, C1GALT1C1, KRT18, ATP6V1C1, CACNB3, ZNF575, IPO7, DLC1, CDH3, TVP23A, PDXK, ADORA2A, HAS3, SAFB, CTCF
Column: elife-70779-fig8-data2.xlsx-Raw_enrichment_results-Unnamed_50
Caption: of the adjusted p-value of each term. See also Figure 8—source data 1 and **Figure 8—source data 2**  Enrichment results of the genes in the consensus module (colored ‘turquoise’)

Genes (412): USP25, EVPL, SETX, ASMTL, R3HDM2, UPB1, EPN3, CDKN1B, TMEM117, ACTN1, TENM1, ZNF33A, UCHL3, FAM86B1, SIM2, DCC, RAD23A, SLC26A4, DMXL2, DIPK1B, ATXN7L3, SLC25A23, AARD, RAB22A, POLR1E, THOP1, PSCA, RUSC2, ACP2, ZNF263, AJM1, CARM1, PIK3R2, EPHB6, WFDC2, PLCB4, REM2, TMEM143, PLBD2, EML1, GMPR2, KANSL2, ARMCX3, CYB561, UBQLN2, LRP12, TSPAN7, KRAS, ZFP91, PITPNM3, LSM12, PRICKLE1, WDHD1, MBD2, GAD2, USP35, NPM2, FBXL14, NEU3, RSPH14, GGN, USP12, ATRNL1, CYTH2, HTR2C, DDX25, GNB3, SS18L1, KCNG2, COL27A1, YWHAB, NXPH3, LRRC57, ADISSP, OGDHL, RTL1, SLC39A6, EIF4ENIF1, PPP1R37, TM2D3, PYGB, ZNF587B, STK24, BLTP3B, WNK2, PPFIA2, INVS, BTBD1, BAIAP3, RORA, NR4A3, TSPAN9, SCARB1, BORCS8, ABHD12B, C19orf73, SUGP2, CDIPT, DBH, AKAP10, SLC4A8, CDKN2A, FBXO21, GCAT, EIF3C, SLC17A7, AKAP8, STAM, GCH1, ZSCAN29, MAP6, SEPTIN5, ZNF653, RAB15, MARK2, TTC36, FAM185A, SLC25A32, THRSP, KIF20B, GNAO1, LETMD1, SMPD3, RFK, MAL2, SKA1, C11orf71, IGFBP6, MARCHF9, INPP5F, DNAJB5, CMAS, CHTF8, OPN1SW, RTBDN, CASK, CD276, ENTREP2, PRMT1, GSG1L, ZNF628, MAZ, UTP23, TANGO6, RABL6, RAB37, HLF, PPP1CA, SLX9, MINK1, PNPLA7, C11orf68, NSF, TMEM145, FANCM, POLR1G, CWF19L1, NLE1, ASH2L, PSMD7, OPCML, EXT1, RAD23B, PKNOX1, RTL8C, UPF2, DLGAP2, CALML3, CHUK, GRB2, EFNB2, CLMP, KCNQ2, TMEM179, TAC3, PLK5, KRT23, AREL1, TRHDE, C19orf12, PNMA2, BAG5, PIP4K2C, TRO, PPP1R13B, GPR68, PPP1R9B, HECW1, DMTN, QPCTL, CES5A, U2AF1, CACNG5, DGKE, SLC25A25, TXNDC16, GNAZ, GATD3, ELMOD1, TM9SF3, PRRT4, LTBP4, KPNB1, WDR25, SEC61A2, KCTD1, GRP, SPATS2, PDCD7, DDX21, PNPLA5, POU6F1, DDX3Y, POLR3A, BRSK2, CANT1, ZNG1E, UBL3, ZNF618, SKIDA1, LIN7A, ZBTB45, MEIS3, DYRK1B, LONP1, NELL2, BECN1, PMPCB, PALM, HS3ST4, CDH2, BRMS1L, CARMIL2, NUP50, EFNB3, GPR19, WIF1, GRIA4, RHOF, PPP4R4, ASPDH, DEGS2, NEXMIF, SRPRA, RTN4RL1, SNX32, UNC13B, HNRNPL, SLC7A1, P3H3, XRCC1, INCENP, ORC6, NUTM2B, CAPN12, ZNF584, AP2A1, C8orf48, SDR16C5, TRIM66, CCDC177, CENPV, CBLN1, LSM14B, EBP, ZCCHC12, ARIH1, ALG12, HAP1, ZNF416, PORCN, DPYSL4, TTC19, PRR4, RANGAP1, PNPLA3, EGR3, ZFPM2, UNC79, CIAPIN1, BTBD10, DEAF1, RDH13, PEAK1, MINAR1, AKAP1, CNNM2, KLHL1, KDM2B, JAG2, AP3M1, CSTF3, DACT1, LRP3, IGLON5, FOXRED2, FOXRED1, TINCR, STK26, GLB1L3, PSD3, SUGT1, SEZ6, DCAF10, APPBP2, RAP1GAP2, FBXW2, CACNG3, NDRG4, MBTPS2, ABCA3, BAAT, TMEM250, PDCD11, GALNT18, TAF4B, CELF1, NSMAF, PRIM1, CA12, CEMIP, RMI2, PRC1, MAP3K9, ZFAND5, PDE1B, POMT1, CYP24A1, PDE4C, PRMT7, TOX4, TM6SF2, RLIM, RPS6KA4, ARMC7, PPFIA3, PHOSPHO1, SORCS3, HPS4, MYO5A, TIPE1, HABP4, AKAP5, TCP11L1, GABPB1, MYG1, RHBDL3, SPINDOC, RBM18, KDM7A, N4BP1, STRN4, VWA8, SMARCD1, NHS, SYTL2, KDM8, TMEM200C, UPK2, CA10, ARMC6, TADA2A, ADCK2, RNASEH2B, MMD, ALKBH5, DBP, CTR9, CCT8, RND1, ZNF69, SMIM10L2B, TMEM62, DHDH, MRTFA, NT5DC3, SUDS3, AP3B2, CTIF, GABARAPL1, TIGD7, ANKRD13D, RNF208, NPIPA5, KSR2, NONO, HROB, CSTF2T, ABCG4, PTDSS1, TESMIN, CEP126, GRIA3, FARSA, GTF2IRD1, TIMM10B, CLVS1, C1QTNF4, PSD, SEC14L4, ANKEF1, CTSF, KIAA0513, PPP6R1, PARN, EIF3A, RNMT, FAM156A, GABRG3, PTGR3, IRF2BPL, NSMCE3
Column: elife-70779-fig8-data2.xlsx-Raw_enrichment_results-Unnamed_51
Caption: of the adjusted p-value of each term. See also Figure 8—source data 1 and **Figure 8—source data 2**  Enrichment results of the genes in the consensus module (colored ‘turquoise’)

Genes (416): HEATR3, FBXO33, KIFBP, SCARB1, ZDHHC22, GALR2, GRK5, TAOK3, RHOBTB2, SLC12A5, RUSC2, CADM1, STK32C, LMO7, KSR2, TLNRD1, KCTD17, RAE1, NKPD1, WDR13, SS18L1, LYSMD2, ENOX1, PTGES2, SLC37A3, SLC38A1, BIRC2, RAD23A, CHGA, KBTBD11, BRSK1, PSMC4, KIRREL2, NRIP3, NRXN2, DGKE, CNFN, TM6SF1, ZKSCAN2, RCOR2, HIF1AN, ASB2, ATP6AP2, WDR25, RBFOX3, CENPV, C19orf12, CA11, AJM1, SLIT1, SLC35E4, SLC25A23, HPRT1, FAM131B, DNAAF2, TBKBP1, SNAP25, STEEP1, CELF1, ARMCX2, C9orf40, COA1, CCNF, MEI1, NUDT14, WARS1, SPRING1, MN1, STAR, PENK, SLC35F2, USP5, ZNF658, FAM120A, FAM86B2, ZMYND19, JPT1, CILP, PDXK, DYRK1A, BEX5, TMEFF1, TACC2, TBC1D10C, TPBGL, REM2, RLIM, SLC37A4, GNPNAT1, FHOD3, GPR173, ST13, NAB2, CNMD, COPB1, LY6K, B4GALT6, STXBP6, CCND2, PTGES3L, DUSP8, STX17, PPP1R12C, EEF1A2, ASAH2B, GRIN2B, HSP90AA1, ACOT9, GALNT16, TOP6BL, RSPO2, NUMBL, NACC1, ZFP1, CALCOCO1, ARHGAP28, PLPPR3, FBXO10, USP51, SLC16A7, SMIM10L2A, LRRC55, GIT1, HERC1, LPL, ARHGEF25, NELL2, NAPEPLD, PISD, SCN8A, FAM117A, CYSRT1, CACNG4, NUDT21, MED21, STN1, CRB3, TIAM1, YEATS4, RNF157, CCDC144A, DDX6, FBXO27, CEP170B, JKAMP, KATNAL1, GLT8D2, SKIDA1, FOXRED1, HCN4, GLB1L2, ARMC6, CHRNA7, ASPDH, ZIK1, MED31, FBXW5, C2CD4C, TUSC1, MARK2, KLHL13, UBL3, YIPF2, TNFRSF11A, HDAC5, KCNC2, DHPS, KDM8, NUDT18, ACOT4, ITFG1, GFRA1, MEIS3, PPP1R13B, GOT2, DPYSL2, BCR, CASTOR2, TRIM9, CCNDBP1, PPP1R1A, NXPH3, CFAP410, ANKEF1, LRTM2, TSPYL5, FBXO3, BORCS5, GRAMD1B, SYNGR4, CBLN1, TIRAP, NALF1, MYG1, TVP23B, ANKRD26, GSKIP, CWF19L1, MOV10L1, TMOD1, USP2, SCAF1, HAPLN4, CACNA1G, UTP4, BCL2L10, CDON, ZNF554, GJD2, TSC1, CERK, WIZ, C11orf68, GSG1L, KRABD4, TEX30, IRF2BPL, KLF16, CCDC183, BRI3BP, TIGD7, COMMD3, SPRED3, FBXL15, RAB3A, LHB, ZDHHC15, FOSB, HOMER2, TDRD9, EPX, PGBDF, PCBP3, ST8SIA1, ZFPM2, CCN3, IFT38, SGSM1, IMPDH1, VAPB, HAS3, EXT1, DCAF12L2, KIF12, PARD6A, TMEM117, NANP, RHOF, PPP1CA, SLC6A15, ZP1, EIF4G2, CCDC136, XYLT2, BRD3OS, RND1, PPFIA2, ABITRAM, CDKN1B, DBP, CCDC106, LRFN1, RABGAP1, PTF1A, SLC8A2, ZNF503, CSRNP2, SEZ6L2, P2RX5, IL11, FGF17, INHBE, EIF2S1, VSIG10L, MSANTD4, DMWD, GPHN, SSBP4, SGCZ, INA, ADAMTS5, CDC25B, ADARB1, TESK1, INTS5, BCL7A, ITGA3, SRRM4, ZNF132, ZNF93, PPM1E, SEC61A2, SV2B, TOMM34, GLG1, TMEM268, WNT10B, PTPRS, UNKL, PPFIA3, SLC8A3, GOLGA8H, RAPGEF1, SBK1, DMXL2, ARNT2, TBC1D25, KCNH3, CSNK1G1, DGAT2, ZNF385C, TMEM272, ZNF33B, ACLY, DUSP14, HAUS2, DKK1, CCDC47, BRAF, DLD, TSHZ3, USP22, SMARCA1, EPS8L2, ME3, RAB27B, U2AF1, DPH1, CA8, RELCH, SAFB, ALDH1B1, ANKRD16, SMIM10L2B, BCAS3, TMUB2, EIF2S3B, SLC4A8, PRRT2, CALR, NARS2, GNAO1, SNN, PGAP6, EIF5AL1, DYM, DACH1, CYP1A1, NUTM2E, ABCC1, CDC123, POU6F1, ZFP90, ALOX12B, SULT1A2, MAGEE2, PNPLA3, EIF1AD, AP2A1, ESCO1, ZNF69, TMEM132E, TIMM50, HTR7, DNAJA4, ARVCF, POLR2C, MMD, TPCN2, BOLA2, RIMS2, LRRC4B, ACTR6, TUBGCP4, ARSF, KPNB1, RAD21, PDXDC1, VPS26B, KCNG2, ZNF222, RBM23, ALG8, NRSN2, SEC16A, SLC25A42, ARMC7, GALR3, CDH2, SCML2, ENTREP2, SEZ6L, C17orf107, ZNF215, MBD2, SLC17A7, SORCS1, LIPC, RAB14, ZNF814, DNAJC2, GCNT1, HNRNPL, CALCA, WDHD1, RUNDC3A, GSE1, GID8, CBLN4, GGH, BEGAIN, PGAP4, ZC4H2, RTN4RL2, AKAP1, MAL2
Column: elife-70779-fig8-data2.xlsx-Raw_enrichment_results-Unnamed_52
Caption: of the adjusted p-value of each term. See also Figure 8—source data 1 and **Figure 8—source data 2**  Enrichment results of the genes in the consensus module (colored ‘turquoise’)

Genes (404): USP35, B3GALT5, URGCP, NOG, WDR5, GGA3, BAG4, TUSC3, TMEM74, HK1, ATRX, MNT, TBKBP1, ENO2, PTF1A, AHNAK2, CELF4, TMOD2, WDHD1, YPEL4, CAPRIN1, PCNT, SULT1A2, KPTN, COL27A1, HACD3, NOMO3, RRN3, SHISAL1, PANX1, PPP6R1, TOX3, TMEM184B, TAFA2, MTDH, STOML1, LPCAT4, AMFR, TMEM132A, RAB11FIP3, WDR25, NPIPB12, THY1, KIF11, TIMM50, ZPR1, CTSD, FAM234B, ASTN2, AMIGO2, CDIPT, GFOD2, LIG4, SHC2, KLHL22, TIRAP, OTUB2, BMS1, PCDH8, AKAP1, CACNA1G, TMEM59L, RELN, CAMK1D, SOCS7, RAD23A, PDXK, ZNF610, SUGT1, BTBD6, CBX4, CASK, DMWD, TMEM245, DLC1, TIGAR, ZNRF1, DLK1, ANO1, C17orf100, PWWP2B, ASPHD2, TCAF1, NT5DC3, KCNJ12, ADARB1, TP53BP1, SCN4A, SBK1, OCRL, KBTBD3, ZNF839, PRMT1, DOK6, NEDD4L, AURKA, HS3ST4, SERP2, RABL6, PCBP3, KCNH4, ST8SIA2, SCG5, PLPPR1, LBHD1, FBXO27, H4C16, MACROD2, SYNE4, SULT1A1, ASPG, LRP12, EIF2S3, PITPNM1, MYOM2, MYPOP, BHLHE22, CHRNA7, TSPYL2, CA12, TESK1, GNB5, PDZD7, GPRASP1, RNF20, XPNPEP1, B4GALT6, CALCA, EPN1, CLSTN3, FRAT1, RTN4RL2, TRIM73, HEATR3, CRB3, UBE2S, ANKRD27, CACNA1C, ZNF592, AZU1, TUBB4B, INPP5F, PHLDB3, DOK4, WNT11, PRUNE2, TOMM5, SLC6A15, TDRD9, LAMB1, RBM23, SLC35E1, JPH3, SETX, RANGAP1, KITLG, ATF5, RBFA, GATD1, LYSMD2, B3GNT4, PDHX, POU6F1, GALNT18, IPO7, BORCS8, N4BP1, COMMD3, NALF1, KCNB1, PALM3, IGFBPL1, NCBP1, OSBP2, CAMKK1, FBXW9, NOB1, RNFT2, CBX5, FAM171A2, SCAF1, GAL3ST3, CIT, TRPM2, RALBP1, CACNG1, KLK10, MAN1B1, TBC1D31, TRIM37, AACS, RFC5, SPOP, ZNF682, ABCB9, TMEM178B, PIF1, RUNDC1, TLK2, C19orf12, TIMM29, ZNF324, EID2B, CPEB1, TOM1L1, DDX10, GID8, B3GAT1, DAB2IP, PMPCB, SPMIP5, TMEM229B, ZWINT, CREBL2, KLHL42, TUBB4A, DMTN, SMIM10L2A, SAMD14, CIPC, SUDS3, GSG1L, GGH, NXPH4, KLHDC2, DNAJC5, PANK2, MAP3K10, CMTM4, TMX3, CLCN7, KCNMB4, BPNT2, SLC4A8, CDKL5, SCN3B, AR, DOC2A, RAB40C, ZNF563, GAREM1, AP2A1, PLD6, CDIN1, HES7, CYTH2, WFDC2, METTL2B, MZT1, MYCBP2, PCSK1N, SLC25A42, HIF1AN, UBR7, ZNF223, BRI3BP, WDR7, CACNA1B, MLLT1, CARNMT1, PABIR2, NKRF, ZNG1C, SLC2A11, PLEKHA1, TXNRD1, LIPG, PRMT5, R3HDM2, FBXO34, SPMIP1, PDGFD, PDE4C, SLC9A6, DNM1, STRBP, SACK1G, AP1B1, STMN4, THEM6, SIX4, KAT7, ACVR1B, TBC1D22A, CRABP1, YWHAH, ZSCAN1, PDCD11, CHMP7, HSPH1, PNPO, AARD, DGKE, KIF5A, CORO6, SAMD12, TXNDC11, MTHFD1, SLC35A2, ZSCAN29, CAMTA2, MASTL, NOVA1, GBA2, FBH1, ZNF541, INVS, DIPK1B, CTR9, CHTF8, ZNF169, RAD51D, NCR3LG1, RPUSD4, SSTR3, HUNK, TMUB2, SLC35D4, TRIB3, ZNF134, KLHL35, MED6, ZNF57, C2CD5, STMN3, HAS1, MTFMT, SREBF2, GNAS, MAGEL2, DDN, FBXW5, GPATCH1, ARSG, FUT1, NLRC3, OR2C1, ADAMTS13, RAB22A, THYN1, WDR44, OTUB1, AMER1, MARK4, OXR1, TSHZ3, CCN3, UBE2L5, VRK1, PRPSAP1, ESYT1, GNG2, RASGRP2, C10orf95, EGLN2, SMARCA1, B4GALNT1, GRK3, CALCOCO1, DNMT3B, CYGB, PNMA1, SLC37A4, NLGN4X, PHYHIP, PLAA, LIN7B, NELL2, CCNDBP1, PLEKHD1, SYTL2, LMAN1L, USP11, CDYL2, TAFA5, ATXN7L3, GPR158, OGFOD1, PRPF40B, POLR3A, SLC38A1, SYT12, CCL3, ZSCAN2, TSGA10IP, CSNK1G2, PANX2, CDH3, CEMIP, ANXA11, NGB, HNRNPL, MKRN1, TEDC2, ATP6V1B2, HSD11B1L, TUB, FKBP11, BEGAIN, SORCS3, MDGA2, OSBPL8, DPAGT1, CDC123
Column: elife-70779-fig8-data2.xlsx-Raw_enrichment_results-Unnamed_53
Caption: of the adjusted p-value of each term. See also Figure 8—source data 1 and **Figure 8—source data 2**  Enrichment results of the genes in the consensus module (colored ‘turquoise’)

Genes (414): TMEM191C, ANKRD27, RRP7A, SBNO1, ZNF592, LONP1, ALKBH6, CAMK1D, BAAT, NUDT18, MYPOP, SYT1, ZNF628, RAB35, CNMD, C2CD2L, ASPHD2, NMT1, PIP5K1B, ASB12, CSNK2A1, EEF1A2, ARL2BP, MAP2K1, ZC3H7A, ZNF66, TIRAP, AASDHPPT, EID2B, ERC1, CALHM1, GRIN1, FKBP4, RASL10B, VWCE, CHTF8, FAM117A, NR4A1, PIWIL4, DDX24, SLC12A6, ADCK2, VCPKMT, VPS11, JMJD6, ZNF410, SFXN3, PAFAH1B1, PLEKHA5, POM121C, MEIS2, UBE2O, ZNF473, DYRK1B, LIG4, DDHD2, CPLX3, RTL1, ZSCAN29, NACC1, CLCN4, MYO5B, LRRC37A3, HERC1, RAB18, CLP1, TUBB8, DESI1, ATF5, PCBP3, EIF1AD, ZFPM2, CBX5, PDXP, NETO1, ZFP28, SBK1, CPT1C, PCDH19, NMRK1, CSMD1, IGLON5, SCN8A, GSG1, PTF1A, ARF3, SORD, VAMP2, SSTR2, PIM2, BHLHE22, ADORA2A, ASXL3, CHRNA3, NUP93, ENTPD4, FRAT2, HLF, EXT1, R3HDM2, JAG2, ZBTB25, SLC38A1, PIP4K2B, TMEM59L, AACS, NOVA2, ACY3, PDE2A, NANS, IL17RA, KRAS, RHBDL1, AJM1, DENND1A, KCNN4, SHC2, PRR15L, GRK2, PTPRR, TSC1, EIF4G2, PIWIL2, TRIM32, ORC5, AGK, LAPTM4B, TMX3, TAFA5, MEIOB, GRB2, KCNA1, LHB, AGAP2, PKNOX2, BFSP1, RNF41, PRMT1, UTP4, SUMO3, ALG12, SMG8, EPX, SLC9A6, MED9, RMC1, VAPB, CNTNAP3, LRFN1, CSTF1, ZNF69, CENPN, CRIP2, CDHR1, GID4, LZTS1, EPN1, ASB7, DNAJA1, C8orf48, PCNT, B9D2, AARS1, KATNB1, CDK16, GALNT18, FBXW8, LENG9, NEDD4L, PTHLH, ASPG, NAPA, TRIM35, MAN1B1, INHBE, GNPNAT1, PDZD7, ADAT1, ADAM11, ZCCHC3, INSC, EML1, EIF5AL1, CEND1, ARMH4, MAP6, VAPA, AP3D1, SMNDC1, RTL6, RTTN, SRRM4, ZDHHC22, GAL, LHX6, PSPN, GPR158, ZSWIM9, ATP2A3, LYNX1, TUBA1B, ZNF41, TANGO6, PGK1, PPM1H, DBNL, RNF24, TUBGCP4, ACTN1, DNAJC5, KLF5, NUDCD1, TMEM179, ZNF512B, JOSD1, OPN1SW, HACD3, TACC2, TLCD3B, TOMM40, DGKE, VPS13A, UBXN2B, PPP2R1A, NPIPB12, TOX3, MRPL10, MICU3, PDE1B, HSPA14, THAP11, SIAH3, DEPDC5, GABRB3, GOLGA2, SLC38A6, C11orf87, NLK, GPI, RASL10A, TPK1, SBF1, FOXJ2, NF2, CAMSAP3, DHDH, C12orf75, RAB40C, AMDHD1, DNAJC2, ARG2, EXOSC3, WSB2, SPTBN4, SLC2A14, PDK2, BEGAIN, KPNA2, MYO5A, C19orf73, CES3, NARS2, SEZ6L2, CSNK2A3, TAMALIN, LMTK3, FJX1, NUDT4, RIC3, INPP5A, ALPK3, SLC25A14, ERVK3-1, KLHL26, ATP6V1G1, YPEL4, COCH, SLC37A1, TMOD2, RTL8B, GRIA4, FAIM2, CDH24, LRRC37B, CCDC177, CA9, ATXN7L3, CLTC, VSTM5, GPATCH1, TNPO3, TMEM8B, MED16, ARHGAP32, RETREG3, PHLDA2, TMEM132C, ARHGEF7, TMEM106C, DENR, HSP90B1, HSPH1, NSMF, USP51, GJD2, FXYD6, BABAM1, MAP1LC3A, MLX, NBR1, ZNF839, LPCAT4, LDOC1, PTGIS, B3GLCT, MAZ, AP3B2, MAP4K2, SULT1A1, TSHZ3, TBC1D31, ACOT8, URB1, NDFIP2, HSPA12A, ZCCHC12, POLRMT, OTUB2, GRIN3A, ERCC6L2, TAB3, PDCD7, KCNJ11, MAP7D2, BEX5, AMIGO2, TLNRD1, LRRC4C, GPR19, MAL2, TBC1D24, ERCC2, CBFA2T3, TM6SF2, EXOC6, TMED8, GNAO1, TTC9, PITPNM3, FAM234B, GAD2, ABCC1, GAREM1, TMEM255A, GBA2, CELF2, RET, RSPO2, STK26, RABL6, NRCAM, FLRT1, MAPK6, MIS18A, COX11, EDN3, CCDC47, KIRREL3, PRKACA, TRAP1, DRG1, WDR74, DHRS11, EPB41L4B, SGSH, TRAF3, ZNF587B, SETBP1, ACAD8, TMEFF1, GVQW3, TNPO2, SLC2A6, GDPD1, SLC68A1, PIP4K2C, UBE2D1, YJEFN3, CYP7B1, PSMC4, ZMYM3, AKAP10, ZNF597, SF3B2, DHPS, XYLT2, TLE5, PCDH20, KLHDC2, GRIK4, SLC35F4, ACVR1B, DLG4, FLRT3, KCNT1, TACR2, RFPL2, GPRASP2, KCND1, KDM8, CFAP410, SORCS1, FAM24B, TMEM65
Column: elife-70779-fig8-data2.xlsx-Raw_enrichment_results-Unnamed_54
Caption: of the adjusted p-value of each term. See also Figure 8—source data 1 and **Figure 8—source data 2**  Enrichment results of the genes in the consensus module (colored ‘turquoise’)

Genes (411): AMDHD1, GPI, XPNPEP1, PABIR2, PBX4, GALR3, RETREG3, NMT1, PDCD2L, DGAT2, TTC9B, SNAPC2, SGCZ, UBQLN2, POLR2C, MINAR1, TM7SF3, CCSER2, TRIB3, DHPS, FBXW5, CCDC106, SRXN1, CLP1, EIF4ENIF1, SEZ6L2, SULT2B1, NUTM2B, PHYHIP, RELN, SLC23A2, CDKN3, ST3GAL2, API5, PTPN3, GCK, SELENOV, TYW2, UNC13C, OXR1, TMTC1, DLK1, GLT8D2, KRT86, GRIN1, ARPP19, SFXN3, ANKRD13D, PNPO, HSD17B12, CPNE7, MTMR4, HSP90AA1, IL17RA, TRIM37, GNE, EPHB6, FBXO21, CALM3, UQCC1, TMSB15A, SARM1, HOMER2, TTC39C, ALDOB, SYNJ1, ZNF845, ATP6V0C, IRS2, PACSIN2, HTR2A, FMNL1, CCDC3, TMEM65, RACGAP1, GPATCH1, RRP12, GNAS, RTL8C, PEG3, ADGRL1, SLC2A6, PFAS, USB1, PRKACA, PABPC1L2A, PACS1, PGBDF, CYSRT1, ZNF470, EID2B, TESMIN, PPP1R3E, LEO1, PPP1R1A, TUBGCP4, NTRK3, ZNF93, PCDH8, GRP, SAMD14, WNT10B, FBXL14, NEFH, SULT1A1, NFE2L1, GPC3, NR4A1, MARCHF9, CES4A, TMEM121B, ZDHHC2, DNAL4, KLHL1, KL, ERICH5, PPP4R4, RHOT1, MOV10L1, C19orf73, YWHAH, UTP23, MBTPS1, TIMM50, ADNP, ARHGEF17, SYNGR3, DUSP5, LHX2, AQP3, ADGRA1, ZSWIM9, P2RX5, SIRT4, VCPKMT, SLC2A3, NOVA2, ACTN1, PLEKHA1, PGS1, LRRC10B, GNG13, SAMD12, UBE2G1, CS, LIN7B, H4C16, DCUN1D2, LANCL3, ARL2BP, CIT, AKAP5, CA4, CYGB, PRDM10, DCAF10, ARHGEF25, CHTF8, MEX3B, ANKRD26, ABHD8, FARSA, PANX2, AMN, KBTBD3, MAP3K10, SLC26A11, BTRC, KCNA5, C1GALT1C1, EFTUD2, AJM1, URB1, SLX9, ZNF132, C2CD2L, TRUB2, CLPTM1, TM2D3, NCR3LG1, TFE3, TFAM, ABCC8, OR13J1, MMD, GNA11, SCAMP5, DUT, ANKRD27, TBCEL, ZNF222, NEFM, GABARAPL1, UBE2L3, PDE1B, FRY, SLC39A14, AARS1, PNPLA7, STIP1, TMEM106C, RPP25, LHFPL3, ZNF512B, DDX24, RASGEF1A, ELMOD1, KCNC3, OSTF1, ABCB9, B3GLCT, GSG1, NALF2, DACT1, ZNF367, TENM4, WAC, EIF1AX, HYLS1, CAMSAP1, CRTC1, CACNA1G, AKAP8, MEI1, CSNK1G1, CEP170B, RRM1, SESN3, APOOL, PGRMC1, ACVR1B, CDKN1B, FAABTP, DDX55, MBD1, SLC25A23, GLB1L3, TMEM132D, PANX1, CYP7B1, PTK2B, SYN3, RABGAP1, ZWILCH, CORO7, TMEM179, DPY19L2, AP2A1, GAL, FGF22, AKAP1, SCN4A, POLR1G, C10orf88, WARS1, KCTD13, BRINP1, PORCN, TRPM2, CST6, LASP1, XPO7, GAD2, HACD3, TMEM74, CMAS, HPS4, NUDT14, GPR158, EIF3C, SAMD10, ZNF814, FGF13, SPRED1, ALKBH5, ARHGAP20, CCDC136, AMFR, MAGEC3, LETM2, SCAF1, PDZD8, PSMD12, MAP3K9, GNAL, YBX2, TLE4, HDX, CDIN1, FTO, ZNF610, ZMYND11, MSL3, UTP4, PNPLA8, RTN3, AMIGO2, NPIPA7, SEZ6L, TMEM132C, RELCH, RAI1, RBBP9, TMEM268, NIN, LY6H, ZDHHC5, FBXW9, SHANK3, GJD2, CORO2A, TEDC1, ARSG, GALNT18, MCPH1, CCN3, RHBDD2, LSM14B, SLITRK1, DNAJC5, EDC4, NGB, UPF2, RAE1, EVPL, CTSA, PANK1, GBA2, SLC8A3, MAPK3, PTGR3, TRAF3, STRN3, MAP2K1, ACTR1A, UCHL3, LOC122526780, MLLT1, ALPK3, LIN52, WDR24, IFT38, YPEL2, LMO1, STN1, ZBTB25, MAZ, LTBP4, SAMD15, JSRP1, SLC7A8, SHISA9, ZNF430, POLR3F, GABRA5, PABIR1, NUP50, RDH13, FAM241B, LIN7A, USP22, HINFP, VAT1L, ATP1A3, CDK17, TMEM143, NMT2, SLC25A22, TAMALIN, COL2A1, MAP1A, MARS1, FTCD, CAPN5, MPZL3, ADAMTSL2, TUBG1, CLIP3, BRAF, MCMDC2, PSMC4, ARK2N, CYP26A1, GRIPAP1, R3HDM4, CSTF2, NUAK1, ASXL3, TSPAN9, SMC2, SDCBP, CNTNAP2, KCNK4, DUSP14, NOL4, SYN1, COG1, RTTN, PPP2R5B, ATF5, ARL4D, NPIPB12, PKNOX1, GALNT16, RNF215, USP47, PRPH, CBLN2, GPRASP3, PLPPR1, STRIP2
Column: elife-70779-fig8-data2.xlsx-Raw_enrichment_results-Unnamed_55
Caption: of the adjusted p-value of each term. See also Figure 8—source data 1 and **Figure 8—source data 2**  Enrichment results of the genes in the consensus module (colored ‘turquoise’)

Paper: PMC9005191 (part 6 of 167)
